Source: Rummagene, which extracts columns of genes from supplementary tables. Genes are given as human symbols even where the study used another organism, and not in the table's order.

Genes (8): C12orf57, C2, C3, C4A, C5, C6, C7, C9
Column: ijerph-16-03933.nxml--Chart_Code
Caption: to C2. The genus or family levels described in each chart are reported in **Table 1**  The 12 charts forming the flow chart (FC) and the genera or families (* family level) describedC1C2C3C4C5C6C7C8C9C10C11C12

Paper: PMC6843774
